Paper: PMC7727152
Source: Rummagene, which extracts columns of genes from supplementary tables. Genes are given as human symbols even where the study used another organism, and not in the table's order.

Column: 10020_2020_Article_252.nxml--Gene
Caption: further submitted to a multivariate Cox proportional hazards model, and 5 candidate RBPs (SMG5, EZH**2**)  The regression coefficient of five candidate RBPs genesEZH2SMG5ZNF239FBLL1IGF2BP3
Genes (5): EZH2, FBLL1, IGF2BP3, SMG5, ZNF239
